Paper: PMC3412851 (part 8 of 9)
Source: Rummagene, which extracts columns of genes from supplementary tables. Genes are given as human symbols even where the study used another organism, and not in the table's order.

Column: pone.0042377.s001.xls-120T_vs_120N_down-Unnamed_22
Genes (634): A1BG, A1CF, ABCA1, ABCC5, ABHD14A, ABHD14B, ABHD16A, ABHD17B, ABI2, ABO, ACSM5, ACSS1, ADAM19, ADAMTS9, ADCY10, ADCY5, ADGRD2, ADGRL3, ADGRV1, ADORA2A, ADRM1, AGAP9, AGBL4, AIFM1, AK4, AKAP19, AKT2, ALDH1A3, ALDH7A1, ALG13, ALG1L2, ALG3, ALKAL2, ALOX12B, ALPL, ANXA8, ANXA8L1, AP3B2, API5, APOE, ARHGAP11A, ARHGAP44, ARHGAP5, ARHGDIG, ARHGEF33, ARHGEF7, ARID1A, ARIH2, ARMCX5-GPRASP2, ASH1L, ASTN2, ATG13, ATP1A1, ATP6AP1, ATR, B4GALT4, BABAM2, BCAR3, BCL2L11, BDNF, BICRA, BIRC6, BLOC1S3, BLTP2, BORCS8, BORCS8-MEF2B, BPHL, C10orf71, C15orf61, C1orf116, C6orf52, C9orf85, CACNA1G, CAMTA1, CAMTA2, CAPN7, CASK, CASP10, CASTOR2, CASZ1, CATIP, CBR3, CCDC106, CCDC107, CCDC134, CCL14, CCL15, CCND1, CCT5, CD2BP2, CD79A, CDC50A, CDH4, CDK11B, CDPF1, CDYL, CEBPZ, CEL, CENPM, CEP170, CFAP100, CFAP44, CFLAR, CHODL, CLCA4, CLDN11, CLMN, CNN2, CNOT1, CNOT2, CNOT4, COL25A1, COPG2, COPS7B, COPS8, CPEB1, CRAT, CRNN, CTAG2, CTDP1, CTIF, CYP1B1, CYP21A2, DBH, DCAF11, DCAF6, DCAF8, DCST1, DENND1A, DEXI, DGAT2, DHFR, DHRS4, DLC1, DNM3, DOP1B, DPP4, DUSP6, DXO, DYNLL1, ECE2, ECHDC1, EFCAB13, EGFLAM, EHBP1, EIF1AX, ELOA, EMX2, EOLA1, EPB41L4A, EPHB1, EPSTI1, ERBIN, ERC2, ERI3, EXOC3L4, EXOSC7, EXPH5, EXT1, EYA4, EYS, FAM114A1, FAM151B, FAM20A, FAM25C, FAM25G, FAM47E, FAM53B, FANK1, FBLN2, FBXL13, FBXW2, FDFT1, FEM1A, FERD3L, FETUB, FEZ1, FGD5, FGD6, FHIP1A, FIBCD1, FKBP1A, FRMD4A, FZD4, G0S2, GALNT15, GALNT9, GAS6, GBP5, GCFC2, GCLC, GFPT1, GIGYF1, GJA9, GLIS3, GLYCTK, GNAS, GPC5, GPR132, GPRIN2, GRID1, GRIN1, GRIP1, GSTM3, GTSE1, H2AZ2, HAPLN4, HARBI1, HDAC7, HDHD5, HEXIM1, HHIP, HIC1, HIRA, HLA-F, HLCS, HOXA1, HOXA11, HOXA7, HOXB13, HOXB3, HOXC4, HOXC6, HOXC9, HOXD10, HOXD13, HOXD8, HOXD9, HRG, HSD11B1, HSD17B14, HSDL1, HSFX1, HSFX2, IFITM3, IFNG, IGF2BP3, IL17RB, IL26, INO80D, INTS6, IQCH, IQSEC2, IQSEC3, ISM1, JAK1, JDP2, JMJD1C, KANK1, KBTBD4, KCNIP2, KCNJ10, KCNMA1, KDM4A, KIAA0825, KIAA1671, KIF9, KLHDC9, KLHL23, KLHL6, KMT2A, KMT2C, KPNA5, KTI12, KTN1, LAIR1, LBX2, LCMT1, LDB2, LDLRAD4, LEF1, LHFPL3, LHX8, LIN7C, LPP, LRBA, LRP8, LRRC52, LRRC8B, LRRC8C, LSS, LYG1, LZTS2, MAGI1, MAGI2, MAGI3, MAL, MAN2C1, MAP3K1, MAPKAP1, MAST2, MATN1, MCF2L, MDM2, MECOM, MEF2B, MEI1, MELTF, MGA, MIA2, MIEN1, MINDY4, MLLT3, MMP23B, MMP25, MMS22L, MOGAT1, MORF4L2, MOV10, MPC2, MRC2, MRPL19, MRPL48, MRPS30, MSC, MSH3, MTHFD1, MTHFD2, MYCBP, MYCL, MYLK, NAALADL2, NAT8, NAV1, NCBP2, NCR1, NCR2, NEBL, NEDD4L, NES, NKX2-1, NLRP9, NMRK1, NODAL, NOX4, NR1D1, NR2C2, NR2F2, NR3C1, NR4A1, NR6A1, NRDC, NREP, NRP1, NT5C, NT5DC2, NUDT15, NUDT16, NUMA1, NXF2, NXF2B, OIP5, OPCML, OPHN1, OR52B6, OSTF1, PAK1IP1, PAN3, PAPPA, PARD3B, PARD6G, PAX2, PBX3, PCBD2, PCDH17, PCDHB14, PCGF1, PCSK7, PCYT1B, PDE1C, PDE4D, PDE6B, PDIA2, PDIK1L, PDLIM2, PDP2, PDPK1, PDZD7, PEA15, PGM5, PHC3, PHF1, PHOSPHO2-KLHL23, PHYHIPL, PKD1L3, PLCE1, PLEK, PLEKHA4, PLPP3, PLXNA4, POLA1, POMT1, POP4, POU5F1, PPARA, PPARD, PPP1R13B, PPP1R15B, PPP1R9A, PPP2R2D, PPP5C, PRAC1, PRDM2, PRKAB2, PRKCE, PRKCQ, PRKX, PRPF31, PRR29, PRRC2B, PRRC2C, PSD4, PTGER3, PTGES2, PTK7, PTN, PTP4A2, PTPN21, PTPRG, PTPRN2, PUDP, PUF60, QSOX1, QTMAN, RAB5A, RABL3, RAD51, RAE1, RAI2, RALGAPA1, RAPGEF3, RARA, RARRES1, RARS2, RBBP4, RBKS, RBM33, REV3L, RFX3, RFX5, RFXANK, RGL2, RGL4, RGPD1, RGPD2, RHBDL2, RHD, RIMKLB, RIPPLY2, RNF185, RNF186, RNF207, RNFT1, RRAGC, RREB1, RSBN1L, RUNX1T1, SAPCD1, SAT2, SCARB2, SCARF1, SCCPDH, SDCBP2, SDK2, SEC24D, SEMA5A, SEMA6A, SEMA6D, SERHL2, SERPINB9, SESN1, SETD2, SEZ6L, SF1, SFI1, SFPQ, SH3BP5, SH3TC2, SHBG, SHFL, SHROOM1, SIN3A, SIX3, SLC13A2, SLC16A1, SLC1A7, SLC24A2, SLC25A21, SLC25A25, SLC38A10, SLC41A1, SLC44A3, SLC48A1, SLC4A3, SLCO4A1, SLIT3, SMARCA5, SMIM14, SMPD1, SNAP47, SNRPB2, SNX14, SOD1, SOX8, SPATA6, SPDYE3, SPNS3, SPTLC1, SREBF2, ST3GAL3, ST6GALNAC2, ST7, STAG1, STAG2, STARD4, STAU2, STON2, STX17, SUCLA2, SVIL, SYN2, SYNC, SYNPO2, SYT15, TAL1, TANC1, TANGO2, TAX1BP1, TBR1, TCF21, TECPR2, TFE3, THRA, TIAM1, TLR4, TLR6, TMEM131, TMEM150A, TMEM18, TMEM254, TMEM47, TMEM67, TMPRSS3, TMPRSS4, TNFRSF13C, TNXB, TOMM20L, TONSL, TP73, TPM4, TRAF3IP2, TRAF3IP3, TRAP1, TRHDE, TRIM3, TRIM34, TRIM54, TRIM6, TRIM6-TRIM34, TRIP11, TRPA1, TSC1, TSC22D2, TSHZ2, TSSK4, TTN, TXLNB, TXNDC12, UBAC2, UBE2L3, UBE2Q1, UBFD1, UBXN6, UGDH, UGGT1, UGT1A10, UGT1A4, UGT1A5, UGT1A6, UGT1A7, UGT1A8, UGT1A9, UNC45A, UNC5C, UNK, USH2A, USP54, VDR, VPS13A, VTI1B, VWA5B2, WAC, WASHC1, WBP2NL, WDFY2, WDR11, WDR24, WDR90, WDTC1, WFIKKN2, WHR1, WLS, WNK3, WT1, XKR6, XRRA1, ZBTB16, ZBTB17, ZBTB46, ZCCHC7, ZDHHC3, ZDHHC4, ZEB2, ZFHX2, ZFP91, ZFPM2, ZFR2, ZMPSTE24, ZMYM6, ZNF140, ZNF165, ZNF287, ZNF335, ZNF473, ZNF497, ZNF518A, ZNF521, ZNF561, ZNF577, ZNF608, ZNF667, ZNF710, ZSCAN2, ZSWIM8

Column: pone.0042377.s009.xls-103T_vs_103N-Unnamed_14
Caption: Differentially expressed enhancer-like LncRNAs and their nearby coding genes (distance<300 kb) were showed in **Table S9**  Enhancer LncRNAs nearby coding gene data table.(XLS)  Click here for additional data file
Genes (129): AIF1, AMZ2, APOM, ARL13A, ARSG, ASMTL, BACE2, BCKDHB, BLZF1, BMP2, BMS1, BPTF, BSPRY, CCDC85A, CCSER2, CD99, CDC16, CDHR1, CENPP, CLDN14, CROCC, CRYBB2, DEPDC5, EIF3I, EIF6, ENDOG, EPSTI1, F3, FAM167B, FAM3B, FFAR2, FXYD3, FXYD5, GCNT2, GLE1, GPALPP1, GPRIN2, GTF2F2, GTF2H4, H2BC18, H4C15, HES7, HJV, HK2, HNMT, IER5, IGSF21, INMT, ISG15, ITGA10, KCNV2, KDM4C, KLHDC7A, KPNA2, LGI4, LIMK2, LIX1L, LRRC8D, LSR, LST1, MAGOH, MCCD1, MDFI, MELK, MICA, MSH5, MVB12B, NCR3, NFKBIL1, NTPCR, NUCKS1, PABIR3, PAK1IP1, PAX7, PDE4DIP, PFKP, PGM5, PHACTR3, PHYHD1, PKN3, POLE3, POLR3GL, PRR15, PSORS1C1, PTGER3, RABL2A, RANBP1, RGPD4, RGR, RGS1, RGS3, RGSL1, RNF115, RNF144A, RNF182, RTF2, RTL8B, SAMD8, SAMSN1, SERPINB8, SET, SLC16A2, SLC2A12, SLC30A1, SLC35F5, SLC60A1, SMYD2, SOX4, SOX9, SPAG4, SPOCD1, SPRYD7, STK32C, STXBP5, SULT1C2, SULT1C4, TBC1D25, TBPL1, TCF21, TINAGL1, TMCC2, TRMT2A, TTLL10, UBAC2, UPK1A, USP18, WIPF3, YWHAH, ZBTB8B

Column: pone.0042377.s009.xls-104T_vs_104N-Unnamed_14
Genes (49): AGRN, BCKDHB, BCL2L11, CEBPB, CRYBB2, DDR1, DDX18, DGCR6, DIDO1, ERGIC3, FSCN3, FXYD1, GHITM, H2AC19, H2BC18, H4C15, HAMP, HAUS5, HLA-B, HRCT1, IER5, IER5L, ISG15, KDM4C, LGI4, LMX1B, MICA, MRGBP, MVB12B, NQO2, NTMT1, NUFIP1, PAX4, PSORS1C1, RNF144A, SEMG1, SIT1, SLC5A3, SLPI, SPAG4, SPOCD1, TESK1, TMEM63B, TMEM8B, TPM2, UPK1A, VEGFA, WFDC2, ZBED1

Column: pone.0042377.s009.xls-109T_vs_109N-Unnamed_14
Genes (29): AIG1, CBR3, CCDC85A, CDHR1, DDR1, GNG12, HAUS5, HLA-B, HLA-F, HRCT1, IER5L, KDM4C, LAIR2, LGI4, LILRB1, LIX1L, LMX1B, LSR, MICA, PDSS2, PSORS1C1, PTGS1, RANBP1, SIT1, SPAG4, TMEM8B, TNFRSF14, UPK1A, USP18

Column: pone.0042377.s009.xls-110T_vs_110N-Unnamed_14
Genes (37): ADGRL2, BMP2, BMS1, C1orf159, ERGIC3, FOXD4L1, FOXD4L3, FXYD4, GTF2F2, HLA-B, HRCT1, IER5L, IFIT5, IGSF21, ISG15, ITSN1, KPNA2, LIMK2, MCAT, NTMT1, PAK1IP1, PHETA2, PRR15, PSORS1C1, QRSL1, RAB42, SERHL2, SFTPA1, SIT1, SLC35F5, SMDT1, SPAG4, SPOCD1, TBPL1, TCF21, TESK1, TMEM14C

Column: pone.0042377.s009.xls-119T_vs_119N-Unnamed_14
Genes (107): ADARB1, ARSG, ATP5MC1, BLZF1, BMP2, BTN3A1, BTN3A2, BTN3A3, CATSPERZ, CCDC85A, CD99, CEBPB, CENPP, CHST12, CNTROB, COL6A2, CROCC, DDR1, DMRTC1B, DRC11, EHBP1, F3, FERMT3, FOXD4L1, FOXD4L3, FXYD3, GCNT2, GPALPP1, GPR137B, GRM8, GTF2H4, H4C6, HAUS5, HES7, HLA-B, IER5, IER5L, IFIT5, INMT, KAZN, KDM4C, KL, KLHL20, KPNA2, KRTAP10-10, KRTAP10-12, LAIR2, LGI4, LILRA2, LILRB1, LIX1L, LMX1B, LRRC8D, LSR, MAGOH, MICA, MIGA2, MINDY4, MRPL43, MVB12B, NDEL1, NLRP2, NQO2, NXT1, OLFML3, OR1J4, PABIR3, PAX4, PCBD1, PCBP3, PFKP, PGM5, PRR15, PSORS1C1, PTGS1, PTPN20, PTPRC, RGR, RNF114, RNF144A, RTL8B, SAMSN1, SFXN3, SH2D4B, SKI, SLC66A3, SMYD2, SPAG4, SPOPL, STXBP5, SUMO3, SZRD1, TIPRL, TNFRSF14, TNNI2, TRPM2, TSPYL2, TTYH3, UPK1A, USP18, VAMP2, VEGFB, WIPF3, WRNIP1, XPR1, YWHAH, ZBED1

Column: pone.0042377.s009.xls-120T_vs_120N-Unnamed_14
Genes (64): AKR1C1, AMZ2, ARSD, ARSG, ASMTL, BMP2, BMS1, BSPRY, CBR3, CD99, CEBPB, CENPP, CLRN3, DDR1, DRC11, F3, FOXD4L3, FTSJ1, FXYD1, FXYD3, GRM8, HAMP, HAUS5, IER5, ISG15, KLHL20, KPNA2, LGI4, MGME1, MRGBP, OLFML3, OR1J4, PAK1IP1, PAX4, PDE4DIP, PGM5, PHYHD1, PPIAL4E, PRR15, PRSS16, PSORS1C1, PTGS1, PTPRC, RANBP1, RGR, RGS3, RNF114, RNF115, RNF144A, RPS24, SAMD8, SAMSN1, SLCO4A1, SMYD2, STK32C, SUV39H1, TCF21, TMEM14C, UPK1A, USP18, WAS, WIPF3, XPR1, ZBTB37

Column: pone.0042377.s010.xls-103T_vs_103N-Unnamed_14
Caption: Pairs range from 113 to 344 for the six samples pairs was presented in **Table S10**  LncRNAs nearby Coding gene data table.(XLS)  Click here for additional data file
Genes (280): ABI3, ABTB1, ACSL3, ADAM21, ADAMTSL4, AHNAK, AKR1C4, ALKBH3, AMPD2, APCDD1L, APOBEC3F, ARF1, ARHGEF28, ASRGL1, ASTE1, ATOH8, ATP2B3, ATP2B4, BAG4, BCKDHB, BDKRB2, BICD1, BIRC2, BIRC3, BTD, BTF3, BTN1A1, BTN3A1, BTN3A2, BTN3A3, C11orf96, C1orf54, C3AR1, CA1, CACUL1, CALML5, CAPN3, CBX3, CC2D2B, CCDC160, CCDC34, CDC14A, CEACAM18, CEBPB, CEP68, CIMIP1, CIPC, CLCNKA, CLDN14, CLDN19, CMIP, COL18A1, CTLA4, CYB561D1, DCTN6, DDIT4, DGLUCY, DLK1, DNAJA1, DNAJB12, DOK2, DYRK2, ECM1, EEF1B2, EFCC1, ELN, ENPP1, ENPP3, ENPP5, ERBB2, ETS1, F3, FAM111A, FAM120B, FAM162A, FAM177A1, FAM229B, FAM43A, FBLIM1, FDX1, FHIP2A, FHIP2B, FOXQ1, FPR2, FPR3, GFOD1, GFRA2, GJC2, GLIPR1, GLYATL1, GNLY, GOLT1A, GOSR2, GPR173, GPRIN2, GSTM3, GSTM4, GUCA2A, GZMB, H2BC26, HDAC11, HJV, HLA-F, HMBOX1, HMGN4, HOXC11, HOXC12, HOXC6, HOXC8, HSPB7, HTR3A, IER5, INMT, INSIG2, ITGA10, ITGB3, KBTBD2, KCNS3, KCNV2, KHNYN, KNCN, KRTAP5-10, LAMA4, LCE2A, LCE2D, LEPROTL1, LIX1L, LST1, LUZP1, MAP1LC3B, MAP3K20, MAP3K6, MATCAP2, MCCD1, MCF2, MEF2A, MESD, MICA, MME, MNAT1, MPHOSPH8, MRPL35, MSI2, NAA38, NANOG, NANOGNB, NAP1L1, NBPF6, NCR3, NFKBIL1, NGDN, NGFR, NKX2-5, NLE1, NPM1, NQO2, NR2F2, NRP1, NSMCE2, NTRK2, NUCB2, NUP210, OBSCN, P3H1, PABIR3, PAM, PARP9, PDE4DIP, PFKP, PHB1, PHF20L1, PIBF1, PLA2G4F, PLEKHM2, PLXDC2, PNLIPRP1, POLR1F, POLR1H, POLR2G, POLR3GL, PPDPFL, PPP3CA, PRDM2, PRMT2IP, PRPF3, PRR3, PRSS23, PSMA6, PSORS1C1, PSTPIP1, PTEN, PTGER3, PTH1R, RABL2A, RAP2A, RBPMS, REN, RESF1, RGPD2, RGPD4, RGS5, RGS9, RHOQ, RMC1, RMDN2, RNF115, RNF181, RNF182, RNFT2, ROM1, RPS20, RRAGC, RTCA, RXRA, SAMD8, SAXO4, SCGB1A1, SCGB1D2, SCGB2A1, SEC14L1, SERAC1, SFSWAP, SH3TC1, SHH, SIRPA, SLC25A34, SLC25A5, SLC27A2, SLC30A1, SLC35F5, SLC38A6, SMUG1, SNAPC1, SNX33, SOWAHD, SPATS2L, SPRY1, SPRYD7, SRPK3, SRRM1, SSBP1, ST6GALNAC3, STAMBPL1, STXBP5, SULT1C2, SULT1C4, SVBP, SYPL2, TARP, TAS2R40, TBXAS1, TIMP1, TMEM125, TMEM139, TMEM174, TMEM204, TMEM222, TMEM45B, TMEM82, TPSAB1, TRIB3, TSPYL2, TTC9C, TULP3, UBE2B, UBE2E3, USP47, USP9X, VAMP5, WDR25, WNT7A, XPNPEP2, YAE1, ZBTB37, ZNF385A, ZNF430, ZNF544, ZNF678, ZNF695, ZNF703

Column: pone.0042377.s010.xls-104T_vs_104N-Unnamed_14
Caption: Pairs range from 113 to 344 for the six samples pairs was presented in **Table S10**  LncRNAs nearby Coding gene data table.(XLS)  Click here for additional data file
Genes (150): AAR2, AHNAK, ASRGL1, ATP6V1C1, BAMBI, BCKDHB, BCL2L11, BLZF1, BTF3, BTN3A1, BTN3A2, CCDC160, CFAP184, CHMP5, CLCN7, CLDN9, CLEC14A, CLTRN, COL18A1, CRYBB2, DDIT4, DEFB1, DMTN, DNAJB12, DOK2, DYRK2, EEF1G, ERGIC1, FAAH, FBRS, FCER1G, FLYWCH1, FMO4, GADD45G, GJC2, GOSR2, GPHRB, GPR3, GPRIN2, GYPC, H4C8, HCFC1R1, HJV, HLA-B, HPRT1, HTR3A, IER5, IER5L, IFT88, IL16, IL32, ITGB3, ITM2B, KMT2E, KRT7, KRT86, LAMA4, LLGL2, LST1, MAFK, MAP3K20, MAP3K6, MAPRE1, MCCD1, MCPH1, MESD, METTL13, MICA, MNS1, MTURN, NAA38, NDFIP1, NENF, NKAPD1, NPM2, NQO2, NR2F2, NTMT1, NUDT18, OBSCN, OR13H1, ORAI3, PABIR3, PAQR4, PARP9, PAX2, PCP4L1, PDE4DIP, PGRMC1, PIBF1, PRELP, PRLHR, PRR14, PRSS16, PSORS1C1, RAB42, RAD54L, RCN2, RCOR3, RCSD1, RHOQ, RNFT2, ROM1, RXRA, SCPEP1, SDHC, SDHD, SERAC1, SHH, SKAP1, SLC25A5, SLC5A3, SNAP47, SNRPN, SOWAHD, SPRING1, TAS2R40, TBC1D10B, TCEA3, THOC6, TLNRD1, TMEM106C, TMEM169, TMEM174, TMEM222, TMEM68, TPSAB1, TPTE, TSSC4, TULP3, UBE2A, UBE2E3, UBE2I, WAC, XRCC5, YTHDF2, ZBTB42, ZFPM1, ZNF124, ZNF135, ZNF205, ZNF430, ZNF469, ZNF48, ZNF544, ZNF629, ZNF672, ZNF688, ZNRF2, ZRSR2

Column: pone.0042377.s010.xls-109T_vs_109N-Unnamed_14
Caption: Pairs range from 113 to 344 for the six samples pairs was presented in **Table S10**  LncRNAs nearby Coding gene data table.(XLS)  Click here for additional data file
Genes (91): ADAMTS15, AHNAK, ATP6V1C2, BAIAP2, BATF2, BCL7A, BICD1, BTG2, BTN3A1, BTN3A2, C14orf180, C3AR1, CD34, CDCA4, CFAP251, CLDN9, CLEC14A, DDIT4, DLK1, DOK2, ERGIC1, FAAH, FAM90A1, FMO4, GNG12, GPC6, GPR146, H4C8, HCFC1R1, HIGD2A, HLA-A, HLA-B, HLA-DMA, HLA-DPA1, HLA-DPB1, HLA-DQA1, HLA-F, HMGN4, IER5L, IL32, INF2, KIF21B, KRT7, LAMA4, LST1, LUZP1, MAD2L1, MAP3K20, MCCD1, MICA, NPM1, NQO2, NR2F2, NT5E, NUDT18, OR13H1, OR4D6, PAM, PAQR4, PAX4, POLR1H, PRELP, PRMT2IP, PRSS16, PSMB9, PSMC3, PSORS1C1, PTPRC, RAD54L, RGS5, SERAC1, SHH, SIVA1, SLC48A1, SNAPC1, SPRING1, STAT1, SYNPO2, TCEA3, TLCD4, TM7SF2, TMSB10, TOX3, TRIM15, TYRP1, UQCRH, WNT7A, XPR1, ZBTB42, ZNF205, ZNF302

Column: pone.0042377.s010.xls-110T_vs_110N-Unnamed_14
Caption: Pairs range from 113 to 344 for the six samples pairs was presented in **Table S10**  LncRNAs nearby Coding gene data table.(XLS)  Click here for additional data file
Genes (108): ADGRL2, AKR1C1, AKR1C3, AMOTL2, ARHGAP12, ASS1, BICD1, C3AR1, CARS2, CDS2, CEP68, CLCNKA, CLDN9, CLTRN, COPZ1, CTIF, CXCL9, DCTN6, DEDD2, DGLUCY, DLK1, ETFBKMT, FAM162A, FAM90A1, FHIP2A, FLYWCH1, FMO4, FPR3, GET1, GOLGA4, GPHRB, GPRIN2, GSTK1, GTPBP8, GYPC, HDAC11, IER5L, IL16, IL32, ING1, ITM2B, ITSN1, KRT86, LEPROTL1, LLGL2, LRRC42, MAP3K20, MAP3K6, MESD, MNAT1, MSI2, MTX2, NGDN, NTMT1, PABPN1, PAM, PAQR4, PARP9, PCP4, PDE4DIP, PDE6D, PGRMC1, PIBF1, PKP4, PLEKHM2, PNLIPRP1, PRR19, PRSS23, PTMA, RBMX, RBPMS, RCN2, RCOR3, RESF1, RHOQ, RHOXF1, RNF146, RNFT2, RPSA, SCPEP1, SIGLEC12, SIRAL1, SLC19A1, SLC25A5, SLC35A5, SNRPN, SOWAHD, SRPK3, ST3GAL4, STBD1, TAMALIN, TATDN3, TCEA3, THOC6, TMEM106C, TMEM68, TNFRSF12A, TRNP1, TXNIP, UQCRHL, VPS26B, YAE1, YBX1, ZBTB33, ZNF174, ZNF24, ZNF574, ZNF672

Column: pone.0042377.s010.xls-119T_vs_119N-Unnamed_14
Caption: Pairs range from 113 to 344 for the six samples pairs was presented in **Table S10**  LncRNAs nearby Coding gene data table.(XLS)  Click here for additional data file
Genes (261): ABHD17B, ABI3, ABTB1, ACSL3, ACVRL1, ADARB1, AHNAK, ALG14, AMPD2, ANO6, ARF6, ARFIP1, ART3, ASAH1, ASRGL1, ATG101, ATP5MC1, ATP6V1C2, BAIAP2, BATF2, BIRC2, BIRC3, BMP10, BNIP3L, BTF3, BTN3A1, BTN3A2, BTN3A3, C3AR1, C6orf120, C6orf89, CASP4, CATSPERD, CCS, CD248, CDCA5, CLCN7, CLCNKA, CLEC14A, CMIP, COL18A1, COMMD4, CROCC, CSDC2, CTNND1, CTXN3, DCTN6, DDIT4, DDX20, DECR1, DEFB1, DEPTOR, DGLUCY, DMTN, DOK2, DYRK2, EFCC1, EHBP1, EIF4H, ERGIC1, ETS1, EXOSC9, F3, FAM43A, FAM90A1, FBLIM1, FBRS, FCER1G, FHIP2A, FHIP2B, FMO4, FRZB, FUT3, FUT6, GATA6, GFOD1, GLIPR1, GLYATL1, GPC6, GPER1, GPR146, GSTM3, GYPC, GZMB, H6PD, HDAC11, HDAC9, HEPACAM2, HLA-A, HLA-B, HLA-F, HMGN2, HOMEZ, HOXC10, HOXC4, HOXC6, HPN, HSD11B1L, HSFX2, HTR3A, IER5, IER5L, IGIP, IL16, INMT, INS, ITM2B, JPH4, KCNQ1, KDELR3, KHNYN, KIF21B, KIF25, KIF7, KL, KLHL20, KPLCE, KRT7, LAMA4, LARP1B, LCE2C, LEPROTL1, LRMDA, LST1, LUZP1, LY9, MAFK, MAP3K20, MCCD1, MCM2, MEF2C, MGMT, MICA, MIGA2, MINDY4, MSI2, MYL4, NAA38, NANOGNB, NDUFB2, NDUFS2, NECAB2, NEIL1, NFKBIL1, NGFR, NPM1, NQO2, NR2F2, NRP1, NSMCE2, NUDT16, NUP210, NXT1, OLFML3, ORAI3, OSGIN1, P3H1, PABPN1, PAM, PARP9, PFKP, PHETA2, PI16, PIBF1, PICK1, PLA2G6, PLEKHM2, POLR2G, POU6F2, PPP2R5B, PPP2R5C, PQBP1, PRDM2, PRICKLE3, PRLHR, PRMT2IP, PRPS1, PRR14, PRR22, PRR3, PRSS23, PSORS1C1, PTEN, PTPN20, PTPRC, PURA, QRFPR, RAB33B, RAB42, RAD54L, RAP2A, RBM20, RBPMS, RCSD1, RHCG, RIDA, RIPK2, ROM1, RPL36, RPN1, RPS6KA1, RPSA, SCGB1D2, SDHC, SEC14L1, SF1, SH3D19, SHH, SIRPA, SLC22A1, SLC25A5, SLC35A2, SLC39A13, SLC66A3, SMU1, SNAPC1, SOWAHD, SPEN, SQLE, ST3GAL4, ST6GALNAC3, STAMBPL1, STAT1, STBD1, STXBP5, TAMALIN, TARP, TCEA3, TLNRD1, TMEM125, TMEM174, TMEM204, TMEM45B, TMSB10, TOB2, TPSAB1, TRIM15, TSPYL2, TSSC4, TTC9C, TUB, TYRO3, TYRP1, WDR20, WDR25, WFDC1, WRNIP1, WTAP, WWP1, XPR1, XRCC6, ZDHHC18, ZNF135, ZNF302, ZNF385A, ZNF532, ZNF629, ZNF688, ZNF691, ZNF771, ZSCAN22

Column: pone.0042377.s010.xls-120T_vs_120N-Unnamed_14
Caption: Pairs range from 113 to 344 for the six samples pairs was presented in **Table S10**  LncRNAs nearby Coding gene data table.(XLS)  Click here for additional data file
Genes (206): ABTB1, ACO2, ACTR3, ACVRL1, ADAM21, AHNAK, AKR1C1, AKR1C3, AKR1C4, ALKBH3, AMPD2, ANKRD33, ANO6, APOBEC3F, ARHGEF28, ART3, BCL7A, BEST1, BICD1, BORA, BTF3, BTG2, BTN3A1, BTN3A2, C11orf96, C3AR1, CALCOCO2, CBX3, CCDC34, CCNYL1, CFAP184, CFAP251, CHCHD6, CHMP5, CLDN9, CLRN3, COL18A1, COPZ1, CSDC2, CTF1, CUX2, CYB561D1, DCTN6, DDIT4, DDX46, DEFB1, DENND2D, DEPTOR, DNAJA1, DOK2, DRC11, DYRK2, ENPP5, ERGIC1, ETS1, F3, FAAH, FAM120B, FAM90A1, FBRS, FLYWCH1, FMO4, FOXJ2, FOXL1, GALNT5, GPR146, GPRIN2, GRAMD1A, GRPEL1, GSTM3, GSTM5, GSX1, GTF2A1, GYPC, H2BC15, HCFC1R1, HOXC10, HOXC11, HOXC12, HOXC4, HOXC6, HTR3A, IER5, IL1B, IL32, IL37, INS, ITM2B, JPH4, KBTBD2, KBTBD6, KBTBD7, KCNMB4, KDELR3, KIF21B, KLHDC2, KLHL20, KRT7, LAMA4, LAPTM4B, LLGL2, LST1, MAP1LC3B2, MAP3K20, MAPRE1, MCCD1, MCM2, MCPH1, MEF2C, MTDH, NAA38, NCR3, NFKBIL1, NKAPL, NQO2, NR2F2, NTRK2, NUP210, NUSAP1, OLFML3, ORAI1, ORAI3, P3H1, PAM, PAQR4, PARP9, PDE4DIP, PDLIM4, PEX13, PHETA2, PI16, PICK1, POU6F2, PPIL1, PRELP, PRLHR, PRR3, PRSS16, PSMG3, PSORS1C1, PSTPIP1, PTH1R, PTPRC, RAB17, RAB42, RAD54L, RBCK1, RBM20, RBPMS, RNF115, RNFT2, ROM1, RPL26L1, RPS24, RRAGC, SAMD8, SANBR, SAXO4, SCGB1D2, SEC24A, SERAC1, SHH, SIRPA, SKAP1, SLC19A1, SLC25A5, SMAD3, SMDT1, SNAPC1, SNRPB, SNX10, SOD3, SOWAHD, SQLE, SRRM1, STBD1, SYNGR1, SYNPO2, SYPL2, TAS2R40, TCTN1, THOC6, TIRAP, TMEM125, TMEM174, TMEM222, TMEM94, TNFRSF12A, TRIB3, TRNP1, TSEN54, TTC9C, TULP3, UBE2A, UBE2B, UQCRH, WDR20, XPNPEP2, XPR1, XRCC6, YTHDF2, ZBTB37, ZC3H6, ZKSCAN3, ZNF174, ZNF385A
